Paper: PMC11927604
Source: Rummagene, which extracts columns of genes from supplementary tables. Genes are given as human symbols even where the study used another organism, and not in the table's order.

Column: JCMM-29-e70417-s002.xlsx-Table_1-gene_id
Genes (385): SYT15, KCNT2, ABCG4, BEST1, RAB26, RCOR2, SLC38A3, BEX2, KCNQ5, CHRM4, ELAPOR1, EGR1, GALNT12, VSTM2L, SLC6A9, INSIG1, NYAP1, SEMA4A, NAV3, LOC728392, BST2, TUBB2B, SERTM2, RAB6B, YBX2, CELSR3, SLC29A4, IGFBP3, SUGCT, SMIM11, CLDN10, CYFIP2, PLXDC1, AK5, ANGPT1, OVGP1, ARHGAP4, AADAC, SLC2A14, APLP1, CAMK2A, KCNMA1, ZNF467, MT2A, KIT, NANOS1, FTCD, ACTG2, MPP4, HLF, ZBTB46, IL32, WNT4, CPE, GPR155, SLC48A1, MSLN, H4C4, NOD2, PLEKHA6, HAP1, TFPI2, C16orf86, CDKN2B, LCK, LHX4, PRICKLE1, CARMIL2, RBP7, SLC22A3, DPYSL3, PLEKHH1, ADAMTS13, TMEM132D, COL6A3, TLL1, ATP1B2, FAM78B, CYGB, LZTS3, KCNJ4, RASGRP1, P2RX7, CHAC1, ADORA2A, RASSF4, RANBP3L, GAP43, ADAM19, FMN1, CDC42BPG, SOD3, ADM2, SNX32, SHC2, VTN, RHPN1, HES7, FDCSP, C19orf38, MUC3A, LRRC73, CDK18, MMP28, COL9A3, INHBE, CGREF1, PTPN22, ZNF385C, SEPTIN3, AKR1C3, S100A4, RNF208, SULT1A1, TLR5, TM6SF2, KLC3, VWCE, HSF2BP, VWA1, PPM1E, TMEM169, MMP11, TGM4, TNFRSF9, MMP23B, XAF1, CADM4, SYCP2L, GREB1, SAMD14, JPH2, GALNT9, FGF17, ANXA10, ADRA1B, FPR1, NKPD1, IL12RB1, MMP1, MT1E, MYOZ1, CKLF, ACTA2, PLEKHG6, SLC47A1, PRR35, VIM, XYLT1, HID1, SP6, WFIKKN1, RAB9B, GRIN3B, CREB5, NRARP, HLA-DMA, CCDC88B, ARHGDIB, ADAMTS7, TRPV4, KCTD19, CHST1, SLC45A1, MAP2, FBP1, ITGA6, MILR1, COCH, ZNF157, IGDCC4, SLC29A2, FMOD, PDE8B, LYNX1, GRIN2D, NRG2, NAV2, PADI2, LRRC36, SLC22A17, PRXL2A, F2RL2, TMEM184A, SLC46A3, CCDC69, NTM, GRAP, SBK2, SERPINB7, INPP5J, TMEM178B, EBF4, INPP5D, TP53INP1, TLE2, APOC1, PLA2G4C, HYAL1, MYO5C, ATOH8, RASEF, GRIN2C, ENPP2, IL13RA2, LDHA, LYPD6B, FBXO2, HPD, SLC16A2, FSCN2, ADAMTS1, EVI2A, PLLP, NRTN, GAREM2, DRC5, LYPD5, CSF2RB, GPR19, HNF4G, TGFB2, ZP3, PNMA8A, HR, CILP2, PADI3, GPR137C, MYPN, PTPRU, RASGRP3, M1AP, TMEM151A, TNFSF14, HMGA1, DRP2, EPPK1, SLC33A2, VIPR2, PKIB, IL33, FERMT1, SERPINE2, ADAMTS6, CAVIN3, TMC6, GPX3, KAZALD1, KATNAL2, LYPD1, INSYN1, CSF3R, CHCHD10, NEGR1, TMEM59L, FST, CES3, LMTK3, IFI27, MRAS, CYP21A2, SYNPO2L, CLCA2, LARGE2, FAM167B, VWF, RAB44, GPRIN2, KREMEN2, SLX1B, DIPK1B, PARM1, GLP2R, EDA2R, CACNA1G, RPS6KL1, DLX4, TRPA1, TEX14, SMIM5, DES, RELN, ALDH3A1, DENND2D, ZFHX2, IRF5, FAAH, SEMA3F, GLRB, ODC1, PLPPR3, HAS2, IQCN, OLFM2, ITGA2B, CAV1, MMP9, RGS9, OTOF, ABCC9, GPAT3, ASGR1, NECAB1, GRIA1, MEAK7, AIRE, TCEAL7, MYO5A, CDKN1A, NOTUM, SULT2B1, KRT17, ANK1, ARHGDIG, CLEC2B, PDE4C, GLDN, DRICH1, CNN1, NPIPA2, LY75, SGPP2, CLCNKB, SGCG, RASD2, GARNL3, SMPDL3B, HOGA1, CPA4, OPRL1, RHBDL3, LOC102723996, FRRS1L, ZNF804A, DOK5, MOV10L1, OXCT1, COL9A2, LXN, ABCA3, LIPH, ZBTB8B, RARRES2, ATF3, SLC2A10, ADA2, KIF26B, IFITM1, SPAG6, ALS2CL, MOK, NPM2, MYB, FRMPD4, PRSS21, SERPINB3, DUSP8, SFN, RND2, AKR1B10, GUCY2D, CD14, CLEC7A, CASKIN1, CD74, CLDN1, GAL3ST4, LPAR5, HES2, NPAS1, SEPTIN4, COL17A1, MAPT, PNMA6A, ENTPD8, FAIM2, EGLN3, FNDC11, PGF, SCIN, AMN, HMGA2, PSPN, GGT1, HCRTR1
